Paper: PMC12433345
Gene lists read by software from the paper's tables and supplementary files (Rummagene). Names were converted to human gene symbols, whatever the organism studied; row order is not kept.

Column: 12035_2025_5128_MOESM1_ESM.xlsx-Sub_T3-Unnamed_1
Genes (275): LEF1 ZNF415 ERG CEBPA MEIS1 EOMES JUNB TCF4 RORC KLF5 CUX2 HOXA13 SIX1 NKX2-1 HOXA3 ZBTB18 MAFA ATOH1 THRB ZIC3 NKX2-2 RFX5 FLI1 PBX2 HOXC9 ZNF189 MEF2D HIC1 ELF1 GRHL2 PAX6 BATF CLOCK HOXC10 ETV1 ASCL1 HOXC6 MEF2A MEF2B ZEB1 NANOG OTX2 EPAS1 BCL6 FOXA1 STAT3 EN1 PKNOX1 SOX7 NF1 OLIG2 DLX1 NPAS2 EHF MAFK NFE2 EGR1 TRPS1 KLF17 MYBL1 GABPA BMAL1 HOXD10 RARG KLF6 SOX10 PHOX2B ZNF317 ESRRB ELK4 MYF5 ZNF322 ATF1 HIF1A ELF3 SF1 HNF4A POU3F2 ELK1 SOX9 NFE2L2 SIX4 FOXO3 SCRT1 BACH2 DUX4 PBX1 GATA2 HOXA2 ELF4 NR2F6 GATA4 ZNF711 FOXD3 ATOH7 ZNF263 TEAD4 POU2F3 BHLHE40 FOXA3 RFX1 ZNF519 BHLHA15 MIXL1 RARA MAFB VDR TBX20 HOXD12 PDX1 TBX5 LHX1 IRF8 HAND2 MYNN FOXK2 HOXA11 LHX9 ASCL2 MYOD1 GATA3 NKX2-5 THRA MITF IRF4 EGR2 ZNF7 ETV2 PHOX2A BHLHE41 MEF2C BACH1 POU4F3 NR4A1 SNAI2 RFX6 SMAD3 FOXO1 HOXD11 LHX3 SMAD4 LHX6 SOX21 SPIB SNAI1 TGIF2 TWIST1 HOXD9 PAX8 DLX3 CDX4 PRDM1 KLF3 TBX6 MAFF SOX2 FOSL2 FOXM1 KLF14 DMRT1 HOXB4 PPARA NKX3-1 GATA1 ATF4 NFATC2 DDIT3 FOXP1 TBR1 HNF1A HOXB13 JUND NKX3-2 PBX3 ETS1 CREB5 MYOG KLF1 USF2 SOX3 SREBF2 IRF3 ZFX MYB TCF7 RFX2 RORA SPI1 BARX1 MNT PTF1A NR5A2 GATA6 SMAD2 HOXA1 SOX15 PGR MAX PITX1 NR2C2 ELF5 BCL11A USF1 SIX2 EMX2 PAX5 NPAS4 DLX5 DLX2 NEUROD1 STAT4 HOXA9 PAX7 GSX2 TEAD2 ATF7 PROP1 SP5 ATF3 GSC FOXH1 ETV4 FOXK1 SOX1 CRX SP1 FOXA2 CDX2 POU3F3 TGIF1 TCF3 FOS ATF2 MESP1 SOX4 STAT1 SP2 TBX21 TEAD3 KLF9 HOXD13 KLF15 HNF1B NR1H4 REPIN1 MYRF IRF2 FOSL1 HOXA10 HLF NEUROG2 FOXL2 STAT6 TEAD1 TP73 ZEB2 ZNF264 CUX1 TFE3 ISL1 HOXC13 TWIST2 MYBL2 TCF21 TCF12 NKX6-1 WT1 SOX17 KLF4 ZNF91 SOX6 NFIL3 FOXF1 LHX2 ZNF341
